Paper: PMC6282131
Source: Rummagene, which extracts columns of genes from supplementary tables. Genes are given as human symbols even where the study used another organism, and not in the table's order.

Column: OMCL2018-5642148.nxml--Gene_ID
Caption: were 15 genes with expression that changed between SFN-treated senescent and SFN-treated nonsenescent fibroblasts (**Table 2**)  Gene expression changed in senescence of MRC-5 fibroblasts treated with SFN in vitro (transcriptomics analysis)TXNIPACKR4C11orf87PRRX2FZD4ACAA2MOB4SLC46A1CSNK1G1ACTR2MAEAGALCVAT1ARSJSUN1
Genes (15): ACAA2, ACKR4, ACTR2, ARSJ, C11orf87, CSNK1G1, FZD4, GALC, MAEA, MOB4, PRRX2, SLC46A1, SUN1, TXNIP, VAT1
